Paper: PMC2745387
Gene lists read by software from the paper's tables and supplementary files (Rummagene). Names were converted to human gene symbols, whatever the organism studied; row order is not kept.

Column: 1471-2148-9-213-S1.xls-human-Genes
Caption: In the publication of our work [**1**]  Additional file 1Table S1 – KRTAP genes in the human, chimpanzee, rhesus macaque, dog, mouse, rat, opossum, and platypus genomes  Click here for file
Genes (93): KRTAP9-8, KRTAP21-3, SCYGR1, KRTAP9-6, KRTAP10-8, KRTAP5-5, KRTAP10-7, KRTAP24-1, KRTAP1-3, KRTAP5-8, KRTAP19-8, KRTAP10-2, KRTAP4-8, KRTAP10-6, KRTAP2-4, KRTAP19-4, KRTAP10-5, KRTAP9-2, KRTAP4-12, KRTAP6-1, KRTAP4-1, SCYGR8, KRTAP10-10, KRTAP29-1, KRTAP20-2, KRTAP19-7, KRTAP27-1, KRTAP1-4, KRTAP9-9, KRTAP4-3, KRTAP19-5, KRTAP6-2, KRTAP8-1, KRTAP4-7, KRTAP5-9, KRTAP4-6, KRTAP20-1, KRTAP5-3, KRTAP13-2, KRTAP10-9, KRTAP17-1, KRTAP2-2, KRTAP4-4, KRTAP3-2, KRTAP10-3, KRTAP9-4, KRTAP5-2, KRTAP4-11, KRTAP9-3, KRTAP6-3, KRTAP5-6, KRTAP5-7, KRTAP19-2, KRTAP4-5, KRTAP12-3, KRTAP10-11, KRTAP13-4, KRTAP12-1, KRTAP26-1, KRTAP21-1, KRTAP5-11, KRTAP10-12, KRTAP5-1, KRTAP10-4, SCYGR4, KRTAP4-2, KRTAP5-10, KRTAP3-3, KRTAP4-9, KRTAP1-1, KRTAP21-2, KRTAP19-3, KRTAP16-1, KRTAP2-1, SCYGR5, KRTAP19-6, KRTAP12-4, KRTAP1-5, KRTAP11-1, KRTAP9-1, SCYGR3, KRTAP10-1, SCYGR2, SCYGR6, KRTAP12-2, KRTAP25-1, KRTAP5-4, SCYGR7, KRTAP2-3, SCYGR10, KRTAP13-3, KRTAP19-1, KRTAP3-1

Column: 1471-2148-9-213-S1.xls-chimpanzee-Gene
Caption: In the publication of our work [**1**]  Additional file 1Table S1 – KRTAP genes in the human, chimpanzee, rhesus macaque, dog, mouse, rat, opossum, and platypus genomes  Click here for file
Genes (91): KRTAP3-2, KRTAP2-4, KRTAP4-1, KRTAP5-2, KRTAP19-4, KRTAP4-6, KRTAP5-9, KRTAP10-5, KRTAP2-1, KRTAP27-1, SCYGR5, KRTAP12-1, KRTAP29-1, KRTAP6-3, KRTAP8-1, KRTAP1-5, KRTAP10-3, KRTAP21-3, KRTAP2-2, SCYGR7, SCYGR10, KRTAP10-6, KRTAP26-1, KRTAP4-9, KRTAP20-2, KRTAP13-2, KRTAP10-1, KRTAP10-4, KRTAP4-3, KRTAP10-8, KRTAP3-3, KRTAP19-5, KRTAP5-1, SCYGR1, KRTAP10-10, KRTAP19-6, KRTAP9-2, SCYGR4, KRTAP3-1, KRTAP5-6, KRTAP4-7, SCYGR2, KRTAP9-9, KRTAP10-11, KRTAP16-1, KRTAP12-3, KRTAP6-2, KRTAP5-5, KRTAP10-12, KRTAP9-8, KRTAP24-1, SCYGR6, KRTAP7-1, KRTAP4-11, KRTAP6-1, KRTAP5-10, KRTAP2-3, KRTAP12-4, KRTAP1-3, KRTAP5-4, KRTAP1-1, KRTAP11-1, KRTAP20-1, KRTAP10-2, KRTAP4-2, KRTAP9-1, KRTAP9-7, KRTAP9-4, SCYGR3, KRTAP19-8, SCYGR8, KRTAP4-8, KRTAP9-6, KRTAP5-11, KRTAP1-4, KRTAP21-1, KRTAP4-4, KRTAP12-2, KRTAP19-3, KRTAP9-3, KRTAP17-1, KRTAP21-2, KRTAP13-1, KRTAP10-7, KRTAP10-9, KRTAP5-8, KRTAP5-3, KRTAP4-5, KRTAP5-7, KRTAP19-1, KRTAP25-1

Column: 1471-2148-9-213-S1.xls-rhesus_macaque-Genes
Caption: In the publication of our work [**1**]  Additional file 1Table S1 – KRTAP genes in the human, chimpanzee, rhesus macaque, dog, mouse, rat, opossum, and platypus genomes  Click here for file
Genes (90): KRTAP21-2, KRTAP1-4, KRTAP3-3, KRTAP4-5, KRTAP10-8, KRTAP4-3, KRTAP13-4, KRTAP10-12, KRTAP9-2, KRTAP16-1, KRTAP9-4, KRTAP11-1, SCYGR6, KRTAP19-5, KRTAP5-1, KRTAP6-2, KRTAP6-3, KRTAP10-2, KRTAP27-1, KRTAP1-1, KRTAP19-7, KRTAP24-1, KRTAP3-1, KRTAP9-7, KRTAP4-1, KRTAP1-5, KRTAP10-7, SCYGR2, KRTAP3-2, KRTAP4-2, KRTAP13-3, KRTAP12-3, KRTAP6-1, KRTAP7-1, KRTAP5-3, KRTAP20-2, KRTAP5-2, KRTAP10-1, KRTAP5-4, KRTAP21-3, KRTAP26-1, SCYGR5, KRTAP12-4, KRTAP13-2, KRTAP21-1, KRTAP10-10, KRTAP10-4, KRTAP10-9, KRTAP19-4, KRTAP4-6, KRTAP19-8, KRTAP29-1, SCYGR3, KRTAP10-5, SCYGR8, SCYGR1, KRTAP10-6, KRTAP5-6, KRTAP17-1, SCYGR10, KRTAP2-3, KRTAP19-3, KRTAP10-3, KRTAP4-12, KRTAP4-7, KRTAP5-7, SCYGR4, KRTAP2-1, KRTAP20-3, KRTAP9-9, KRTAP5-8, KRTAP12-1, KRTAP19-6, KRTAP5-5, KRTAP8-1, KRTAP10-11, KRTAP12-2, KRTAP9-1, KRTAP9-6, KRTAP19-2, KRTAP9-3, KRTAP5-9, KRTAP5-11, KRTAP19-1, KRTAP5-10, KRTAP1-3, KRTAP4-4, KRTAP20-1, KRTAP2-2, SCYGR7

Column: 1471-2148-9-213-S1.xls-mouse-Gene_name
Caption: In the publication of our work [**1**]  Additional file 1Table S1 – KRTAP genes in the human, chimpanzee, rhesus macaque, dog, mouse, rat, opossum, and platypus genomes  Click here for file
Genes (95): KRTAP9-2, KRTAP5-7, KRTAP10-9, KRTAP19-8, KRTAP10-12, KRTAP4-6, KRTAP2-3, SCYGR3, KRTAP5-8, KRTAP17-1, KRTAP9-9, KRTAP27-1, KRTAP19-2, SCYGR5, KRTAP12-1, KRTAP6-3, KRTAP12-2, KRTAP20-1, KRTAP5-11, KRTAP4-9, KRTAP19-1, KRTAP11-1, KRTAP7-1, KRTAP24-1, KRTAP13-1, KRTAP5-2, KRTAP5-9, KRTAP13-4, KRTAP5-3, KRTAP5-1, KRTAP20-3, KRTAP12-3, KRTAP4-5, KRTAP1-5, KRTAP5-10, SCYGR8, KRTAP9-1, KRTAP10-7, KRTAP19-4, KRTAP4-16, KRTAP1-4, SCYGR7, KRTAP4-12, KRTAP10-10, KRTAP2-2, KRTAP16-1, KRTAP8-1, KRTAP10-6, KRTAP6-1, KRTAP4-11, KRTAP10-5, KRTAP2-1, KRTAP10-4, KRTAP4-4, KRTAP5-4, KRTAP5-6, KRTAP10-11, KRTAP29-1, KRTAP4-1, KRTAP10-8, KRTAP4-7, KRTAP4-2, KRTAP19-6, KRTAP13-2, KRTAP2-4, KRTAP12-4, KRTAP9-3, KRTAP20-4, KRTAP9-4, KRTAP1-3, KRTAP21-3, KRTAP4-8, KRTAP3-1, KRTAP3-2, KRTAP5-5, KRTAP10-3, KRTAP4-3, SCYGR1, KRTAP19-3, KRTAP19-5, SCYGR2, KRTAP20-2, SCYGR4, KRTAP21-2, KRTAP1-1, KRTAP6-2, KRTAP21-1, KRTAP26-1, KRTAP13-3, KRTAP10-2, KRTAP3-3, KRTAP19-7, KRTAP10-1, SCYGR6, SCYGR10

Column: 1471-2148-9-213-S1.xls-rat-Genes
Caption: In the publication of our work [**1**]  Additional file 1Table S1 – KRTAP genes in the human, chimpanzee, rhesus macaque, dog, mouse, rat, opossum, and platypus genomes  Click here for file
Genes (94): KRTAP21-1, KRTAP5-4, KRTAP6-2, KRTAP24-1, KRTAP5-7, KRTAP4-4, KRTAP3-2, KRTAP10-9, KRTAP19-7, KRTAP5-2, KRTAP20-3, KRTAP6-3, KRTAP9-2, KRTAP3-1, SCYGR2, KRTAP10-7, KRTAP4-11, KRTAP12-1, KRTAP2-2, KRTAP4-8, KRTAP10-10, KRTAP19-1, KRTAP1-5, KRTAP6-1, KRTAP20-2, KRTAP21-3, SCYGR5, KRTAP10-3, KRTAP9-1, KRTAP10-12, KRTAP19-8, KRTAP8-1, KRTAP29-1, KRTAP19-2, KRTAP12-4, KRTAP10-4, KRTAP9-3, SCYGR6, KRTAP4-2, KRTAP10-8, KRTAP10-11, KRTAP19-5, KRTAP19-3, KRTAP7-1, KRTAP10-2, KRTAP5-11, KRTAP5-8, KRTAP2-1, KRTAP26-1, KRTAP12-3, SCYGR4, KRTAP10-1, SCYGR8, KRTAP19-6, KRTAP12-2, KRTAP13-3, KRTAP4-1, KRTAP13-2, KRTAP9-4, KRTAP5-6, SCYGR1, KRTAP4-12, KRTAP13-1, KRTAP1-1, KRTAP5-9, KRTAP5-1, KRTAP1-4, KRTAP4-5, KRTAP21-2, KRTAP2-3, KRTAP20-1, KRTAP4-6, KRTAP10-6, SCYGR3, KRTAP27-1, KRTAP13-4, KRTAP5-10, KRTAP17-1, KRTAP1-3, KRTAP10-5, KRTAP4-9, KRTAP11-1, KRTAP4-7, KRTAP20-4, KRTAP19-4, KRTAP4-3, SCYGR7, KRTAP5-3, SCYGR10, KRTAP3-3, KRTAP16-1, KRTAP9-9, KRTAP5-5, KRTAP2-4

Column: 1471-2148-9-213-S1.xls-dog-Genes
Caption: In the publication of our work [**1**]  Additional file 1Table S1 – KRTAP genes in the human, chimpanzee, rhesus macaque, dog, mouse, rat, opossum, and platypus genomes  Click here for file
Genes (91): SCYGR5, KRTAP29-1, KRTAP10-12, SCYGR3, KRTAP1-5, KRTAP26-1, KRTAP4-4, KRTAP7-1, KRTAP1-4, KRTAP5-8, KRTAP21-1, KRTAP10-11, KRTAP5-1, KRTAP5-10, SCYGR7, KRTAP10-2, KRTAP13-4, KRTAP19-5, KRTAP19-7, KRTAP5-4, KRTAP10-7, KRTAP5-11, KRTAP5-9, KRTAP20-2, KRTAP10-8, KRTAP25-1, KRTAP20-1, KRTAP2-1, KRTAP5-3, KRTAP9-4, KRTAP13-2, KRTAP12-1, KRTAP11-1, KRTAP9-1, KRTAP10-10, KRTAP10-6, KRTAP2-3, KRTAP6-2, KRTAP20-4, KRTAP27-1, KRTAP4-6, KRTAP21-2, KRTAP13-3, KRTAP10-3, KRTAP19-2, KRTAP6-3, KRTAP5-6, KRTAP9-2, KRTAP4-7, KRTAP8-1, SCYGR1, KRTAP24-1, KRTAP2-4, KRTAP12-4, KRTAP16-1, KRTAP5-7, KRTAP4-3, KRTAP9-6, KRTAP3-2, KRTAP19-4, KRTAP12-2, KRTAP4-8, KRTAP19-8, KRTAP20-3, KRTAP9-9, SCYGR8, KRTAP1-1, KRTAP19-1, KRTAP4-2, KRTAP10-1, KRTAP3-3, SCYGR2, KRTAP12-3, KRTAP5-2, KRTAP6-1, KRTAP3-1, KRTAP10-4, SCYGR4, KRTAP9-3, KRTAP10-9, SCYGR6, KRTAP19-3, KRTAP4-5, KRTAP2-2, KRTAP4-1, KRTAP10-5, KRTAP13-1, KRTAP19-6, KRTAP5-5, KRTAP1-3, KRTAP21-3

Column: 1471-2148-9-213-S1.xls-opossum-Genes
Caption: In the publication of our work [**1**]  Additional file 1Table S1 – KRTAP genes in the human, chimpanzee, rhesus macaque, dog, mouse, rat, opossum, and platypus genomes  Click here for file
Genes (66): KRTAP12-4, KRTAP5-2, KRTAP16-1, KRTAP10-5, KRTAP3-1, KRTAP4-2, KRTAP5-3, SCYGR10, KRTAP10-9, KRTAP10-11, KRTAP20-3, SCYGR4, KRTAP12-2, KRTAP7-1, KRTAP12-3, KRTAP5-8, KRTAP5-6, KRTAP29-1, KRTAP2-3, KRTAP4-5, KRTAP2-1, KRTAP4-16, KRTAP8-1, KRTAP4-9, SCYGR2, KRTAP20-2, KRTAP10-7, KRTAP17-1, KRTAP5-4, KRTAP5-7, KRTAP4-12, KRTAP10-3, KRTAP1-3, KRTAP5-1, KRTAP1-4, KRTAP4-3, SCYGR6, KRTAP11-1, KRTAP3-2, KRTAP10-12, SCYGR7, KRTAP4-8, KRTAP10-4, KRTAP10-8, KRTAP10-2, KRTAP12-1, KRTAP1-1, KRTAP4-1, KRTAP10-1, KRTAP4-6, KRTAP5-9, KRTAP2-4, KRTAP5-5, KRTAP3-3, KRTAP2-2, KRTAP10-6, KRTAP20-1, KRTAP10-10, SCYGR3, KRTAP4-11, SCYGR5, SCYGR1, SCYGR8, KRTAP20-4, KRTAP4-7, KRTAP4-4

Column: 1471-2148-9-213-S1.xls-platypus-Genes
Caption: In the publication of our work [**1**]  Additional file 1Table S1 – KRTAP genes in the human, chimpanzee, rhesus macaque, dog, mouse, rat, opossum, and platypus genomes  Click here for file
Genes (64): KRTAP1-1, KRTAP3-1, KRTAP1-3, SCYGR4, KRTAP20-2, KRTAP10-9, KRTAP10-10, KRTAP10-12, KRTAP2-1, KRTAP4-12, KRTAP10-1, KRTAP3-2, KRTAP10-8, SCYGR6, KRTAP4-7, KRTAP5-4, KRTAP8-1, SCYGR3, KRTAP4-5, KRTAP5-1, KRTAP2-4, KRTAP5-3, SCYGR2, KRTAP29-1, SCYGR7, KRTAP5-5, KRTAP4-3, KRTAP16-1, KRTAP10-2, KRTAP4-1, KRTAP17-1, SCYGR5, KRTAP10-7, KRTAP13-4, KRTAP5-6, KRTAP10-5, KRTAP13-1, KRTAP4-11, SCYGR8, KRTAP26-1, KRTAP4-8, KRTAP10-3, KRTAP4-16, KRTAP3-3, KRTAP20-1, KRTAP4-4, KRTAP4-9, KRTAP20-4, KRTAP21-1, KRTAP10-4, KRTAP10-6, KRTAP13-2, SCYGR1, KRTAP21-3, KRTAP11-1, KRTAP2-3, KRTAP4-2, KRTAP20-3, KRTAP10-11, KRTAP5-2, KRTAP4-6, KRTAP2-2, KRTAP21-2, KRTAP13-3
